Gene lists read by software from the paper's tables and supplementary files (Rummagene). Names were converted to human gene symbols, whatever the organism studied; row order is not kept.

Genes (266): AAMP, ACADM, ACSL4, AGTR2, AHDC1, AIFM3, AKAP14, ALDH6A1, ALG13, AMER1, AMOT, ANO4, AP5M1, APEX2, APLN, APOOL, AQR, ARAP1, ARL13A, ARMCX1, ARMCX2, ARMCX3, ARMCX5, ARMCX6, ASB12, ASB17, ASXL1, ATG16L2, ATP1B4, ATRX, BAZ1A, BBOF1, BCORL1, BEND2, BEX1, BEX4, BORCS5, BRWD3, BTBD8, BTK, BYSL, C1GALT1C1, CALM1, CANX, CAPN6, CASK, CATSPERB, CCDC39, CCDC62, CCDC73, CCND3, CDK12, CENPC, CENPI, CFL2, CHD3, CHD9, CHM, CHRDL1, CISD1, CLDN2, CNTROB, COL4A5, COQ6, CPB2, CRKL, CSTF2, CUL4B, CYLC1, CYSLTR1, DACH2, DAD1, DCAF8, DCX, DEGS1, DENND1B, DIAPH2, DMRTB1, DNAH2, DOCK11, DRP2, EDA2R, EIF1AX, EIF3M, ELAC1, ENTPD5, FAM13C, FAM161B, FCHSD2, FGF16, FRMPD3, FRS3, GABRR1, GJB1, GJB6, GLA, GLIS1, GLMN, GPN2, GPR174, GPR34, GPR82, GPRASP1, GPRASP2, GPRASP3, GTF2B, HDLBP, HDX, HINT1, HNRNPDL, HNRNPH2, HTR2C, IL13RA1, IL1RAPL2, ILF2, IPMK, IRS4, ITM2A, JRKL, KCNAB3, KCNE5, KIAA1210, KIF18B, KIF21A, KIF3B, KLHL13, KYAT3, LAMP2, LAS1L, LCP1, LHFPL1, LIN52, LPAR4, LYRM7, LZTR1, MAGT1, MANSC1, MAP7D2, MCTS1, ME2, MED1, MED12, MEMO1, MORC4, MORF4L1, MSH4, MTMR12, MTMR8, NAA38, NAP1L3, NDST3, NKAP, NLGN3, NOX1, NR0B2, NRK, NUDC, NUP214, NUP43, NXF3, NYX, OCRL, PAK3, PAXBP1, PCDH17, PCDH19, PHTF1, PIGF, PLS3, PM20D2, PNRC1, POF1B, PRICKLE4, PRPS1, PRRG4, PTGR2, PTPN13, RAB29, RAB30, RBL2, RBM41, RBMX2, RIPPLY1, RNASEH2B, RNF113A, RNF114, RNF128, RNF2, RPAP2, RPS6KA3, RPS6KA6, RTL3, RTL4, RTL9, SCML2, SERPINA7, SLC10A6, SLC15A5, SLC25A14, SLC25A43, SLC25A5, SLC45A3, SLC7A3, SLC7A7, SMAD4, SMARCA1, SNAP29, SNRPD3, SNRPG, SNX14, SNX6, SOWAHD, SPIN4, SRSF12, SRSF3, STAP1, SUCO, SUV39H1, SYNCRIP, SYNJ1, SYTL4, TBC1D8B, TBX22, TC2N, TCAIM, TCEAL5, TCEAL6, TENT5B, TENT5D, TIMM8A, TIMM9, TMEM255A, TMEM35A, TMPRSS11A, TPT1, TRAPPC1, TRMT2B, TRNP1, TRPC5, TSR2, TTC14, UBA6, UBE2D1, UBE2V2, UBE2W, UPF3B, USP49, VAV3, VPS50, VRTN, WDR13, WDR44, WNK3, XKRX, XPNPEP2, ZBTB33, ZBTB41, ZC3H12B, ZC3H13, ZCCHC12, ZFR, ZMAT1, ZMYM3, ZNF410, ZNF711, ZNF770
Column: mmc13.xlsx-Sheet1-Gene_symble
Caption: which had significantly higher Ka/Ks value than nonselective genes (p <0.01) (Tables S21 and **S22**)  Table S22. The Candidate Genes Located in the Selective Sweep Regions, Related to Figures 4 and 5

Genes (845): AAMP, AASDHPPT, ABCC8, ABCG2, ABHD10, ABI1, ABRACL, ACOT7, ACP1, ACTB, ACTR3, ACYP1, ADGRE1, ADI1, ADIPOR1, ADSL, AFM, AIDA, AIF1L, AKAP1, AKR1B1, AKR1B10, ALG8, AMD1, ANAPC13, ANKRD26, ANO4, ANP32A, AP3S1, AP5M1, APEX1, APEX2, APIP, APOBEC1, APOLD1, AREL1, ARF3, ARF4, ARHGAP29, ARHGEF12, ARL2BP, ARL5A, ARL8B, ARMC7, ARMCX3, ARPC1A, ARPC5, ARPP19, ASB16, ASMTL, ATAD5, ATF3, ATF7IP2, ATG3, ATG4C, ATG5, ATMIN, ATP10B, ATP1B3, ATP5F1B, ATP5MC2, ATP5PD, ATP6V0A2, ATP6V0C, ATP6V1D, ATP6V1E1, ATP6V1G1, ATRAID, ATRN, ATXN7L3B, AUH, B3GAT2, B4GALT2, BAG5, BANF1, BAZ1A, BCCIP, BCR, BIRC5, BMP15, BNIP2, BOLA2, BPTF, BRD7, BTD, BTF3, BUD31, C1GALT1C1, CACYBP, CALB1, CALM1, CAMK2A, CAPZA1, CASC3, CASP3, CASP6, CAT, CBX1, CBX3, CCDC120, CCDC126, CCDC62, CCDC71L, CCNB1, CCNC, CCNDBP1, CCNE1, CCNH, CCNK, CCNT2, CCT3, CCT5, CCT6A, CD2AP, CD9, CDC37L1, CDCA4, CDKN2AIP, CEACAM19, CENPH, CENPI, CENPK, CENPN, CENPO, CEP70, CES2, CFAP97, CFH, CFL2, CGAS, CHAC2, CHCHD10, CHCHD4, CHMP4B, CHORDC1, CHRAC1, CHUK, CHURC1, CIMAP1D, CISD1, CKS2, CLDND1, CLEC2A, CLIC4, CLNS1A, CLUL1, CMPK1, CNDP1, CNEP1R1, CNIH1, CNOT7, COMMD8, COPS5, COQ7, COX6C, CRIPT, CRLF3, CRYGS, CSRNP1, CSTB, CTBP2, CUL4B, CWC15, CYLD, DCAF8, DDI2, DDX5, DDX50, DEGS1, DEK, DENND10, DERL1, DHRS7B, DHX15, DIABLO, DLAT, DNAJB14, DNAJC12, DNAJC19, DNAJC2, DNAJC24, DPH3, DPM1, DPPA5, DPY30, DRG1, DTNB, DUSP1, DUSP10, DUSP2, DYRK1A, EARS2, EBAG9, EEF1A1, EEF1AKMT2, EEF1E1, EEF1G, EEIG2, EFCAB14, EI24, EID1, EID2B, EIF1B, EIF2S3, EIF4A1, EIF4A2, EIF4A3, EIF4B, EIF4E, EIF5A2, ELAVL1, ELF2, ELL2, ELMOD3, ELOA, EMC7, EME1, ENOPH1, ENTHD1, ENTR1, ERAL1, ERI2, ETFBKMT, ETV5, EXO1, EXOSC1, EXOSC8, EYS, FABP3, FABP5, FAM149B1, FAM204A, FAM20B, FAM221A, FAT4, FBXO27, FDPS, FGF2, FGF4, FGFR1OP2, FKBP3, FLVCR1, FMN2, FOXK1, FRMD4B, FTL, FUNDC1, FUNDC2, FXN, FXR1, G3BP1, GABARAPL1, GAP43, GAREM2, GAS7, GAST, GCM1, GDI1, GEMIN5, GEMIN7, GGPS1, GHITM, GLO1, GLTP, GLUD1, GLYATL1, GML, GNA12, GNPDA1, GOLGA7, GOLPH3, GPATCH4, GPBP1, GPCPD1, GPD1, GPN1, GPR32, GPRC5D, GPX2, GRB14, GREM1, GRIN3A, GRSF1, GSG1, GSTA4, GTF2B, GTF2F2, GTF2H3, GTF2H5, GTPBP10, GUK1, HBP1, HDAC3, HDLBP, HES7, HHIPL2, HIC1, HMGB1, HMOX1, HMOX2, HNRNPA1, HNRNPA2B1, HNRNPDL, HNRNPK, HNRNPM, HNRNPR, HSBP1, HSD17B10, HSPA5, HSPA8, HSPD1, IAH1, IER3, IER3IP1, IFRD2, IFT20, IL17RC, IL6, INIP, IQGAP3, ISCA1, ISG20L2, ITFG1, ITGAV, JPT1, JUND, KARS1, KCNA2, KCNJ8, KCTD5, KDELR1, KHDC3L, KIAA1143, KIAA2013, KLHL2, KLK12, KPNA2, KRTCAP2, L1TD1, LAMA1, LAMTOR1, LAMTOR5, LAPTM4A, LILRB3, LIN52, LIN7A, LIPJ, LIPT1, LPGAT1, LRP1B, LRRC42, LRRC59, LSG1, LYNX1, LYPLA1, MAGOHB, MAML1, MAN1A2, MAP3K19, MAPK3, MAPK6, MARCKSL1, MARK4, MAT2B, MAX, MCFD2, MCM10, MCM2, MCTS1, MCUR1, MDK, MDM2, MDM4, MED10, MED21, MED28, MEGF8, MEI4, MEMO1, MEST, METTL18, METTL9, MFF, MICOS10, MIMS1, MINDY4, MLH3, MMACHC, MOB1B, MORF4L1, MORN5, MOSPD1, MPDZ, MPHOSPH6, MPZL1, MRPL22, MRPL28, MRPL45, MRPS10, MRPS15, MRPS16, MRPS25, MRTO4, MTCH2, MTFR1, MTMR14, MTR, MYCBP2, MYH15, MYH7, MYL9, MYOM2, MZT1, NAA38, NAB1, NADK, NANOG, NAP1L1, NARS1, NCBP2, NCOA4, NDE1, NDFIP1, NDUFA12, NDUFA3, NDUFA9, NDUFAF2, NDUFB1, NDUFB3, NDUFB4, NECAP1, NEFL, NEK3, NEK4, NES, NFATC2IP, NFYA, NGDN, NGRN, NHP2, NIP7, NIPA2, NME6, NONO, NPM1, NR1D2, NR3C2, NR5A2, NRBF2, NRBP1, NSRP1, NSUN4, NT5C3A, NUDT15, NUP43, NUP58, NXF2B, NXPE1, NXPH3, NXT2, OARD1, OCIAD1, OFD1, OIP5, OOEP, ORMDL1, OSTC, OTUB1, OTUD4, OTUD5, OVCA2, OVGP1, PA2G4, PABPN1, PALM, PANK2, PAPOLA, PAPSS2, PARD6B, PARK7, PARL, PARPBP, PAXBP1, PBK, PCDH9, PCLAF, PCMT1, PCMTD1, PCNA, PCNP, PDCD10, PDCD2, PDCD5, PDHA1, PDHA2, PDZK1, PEBP1, PEX11B, PEX5, PFN2, PGAM1, PGC, PGM1, PGRMC2, PHB1, PHF5A, PHTF1, PIGF, PIH1D1, PITHD1, PITPNA, PLEKHA1, PLEKHA5, PLIN2, PMVK, PNRC2, POLR2D, POLR2L, POLR3F, POLR3G, POM121, POMGNT1, POMP, PPID, PPIG, PPIL1, PPP1CB, PPP1R8, PPP2CB, PPP4R3B, PRC1, PRELID3B, PRICKLE1, PRKAG1, PRMT6, PRPS1, PRPS2, PRR3, PRXL2A, PSMA3, PSMC1, PSMC2, PSMD10, PTAR1, PTBP1, PTEN, PTGES3, PTGIR, PTK2B, PTP4A2, PTTG1, PUM3, PYGO2, RAB1A, RAB2A, RAB5A, RAB6A, RACGAP1, RAD51C, RAI2, RAMAC, RAN, RANBP2, RANBP6, RBBP4, RBBP8, RBM12, RBM18, RBM39, RBMX2, RBP1, RBPMS2, RCC1, RCC2, RCL1, RFLNB, RHEB, RHOA, RHOXF1, RING1, RMND5A, RNASE9, RNF11, RNF114, RNF115, RNF13, RNF146, RNF2, RNF213, RNF220, RNF4, RNF7, ROMO1, RPA1, RPA2, RPA3, RPE, RPL10, RPL12, RPL13A, RPL15, RPL17, RPL18A, RPL22L1, RPL23A, RPL24, RPL26, RPL27A, RPL30, RPL31, RPL32, RPL34, RPL35A, RPL36A, RPL37A, RPL39, RPL7, RPL7A, RPP25L, RPP38, RPS11, RPS14, RPS15A, RPS18, RPS19, RPS2, RPS20, RPS23, RPS25, RPS27A, RPS27L, RPS28, RPS3A, RPS4X, RPS6, RPS6KC1, RPSA, RRS1, RSPO2, RTCA, RTN3, RTN4R, RUSC1, RWDD1, SALL4, SAP18, SC5D, SCAI, SCN1B, SDAD1, SDHD, SDR39U1, SEC61A1, SEC62, SENP5, SEPHS1, SEPTIN14, SERBP1, SERF2, SERINC3, SET, SF3A3, SF3B4, SFPQ, SFR1, SGK1, SH3BP4, SH3BP5, SIAH1, SKIC8, SKP1, SLC10A3, SLC12A6, SLC20A1, SLC22A24, SLC25A16, SLC25A22, SLC25A33, SLC25A46, SLC25A51, SLC27A3, SLC35H1, SLC37A1, SLC37A3, SLC39A14, SLC5A2, SLC71A2, SMAD9, SMIM12, SMIM14, SMS, SNRNP27, SNRPA1, SNRPD2, SNRPD3, SNRPE, SNRPG, SNU13, SNW1, SNX2, SNX21, SOCS2, SOX12, SPCS2, SPMIP10, SPOP, SPR, SPRY2, SPTY2D1, SQSTM1, SRFBP1, SRSF10, SRSF3, SRSF6, SS18L2, SSR2, SSU72, SSX2IP, ST13, STAMBP, STK16, STK40, STMN1, STRBP, STX16, STX3, SUB1, SUMO2, SUMO3, SUPT4H1, SYNC, SYNGR2, SZRD1, TAAR6, TAF12, TAF13, TAF2, TAF3, TARDBP, TBC1D12, TBC1D23, TBCC, TBCCD1, TBL1XR1, TBPL1, TCEAL7, TCEAL9, TCF23, TCP1, TCP11, TERF1, TFDP2, TFE3, TFG, TGDS, TGIF1, THAP12, THAP5, THOC7, THYN1, TIGD2, TIMM23, TIMM8A, TIMM9, TLL1, TMA16, TMED2, TMEM117, TMEM126A, TMEM135, TMEM14C, TMEM167A, TMEM184C, TMEM203, TMEM208, TMEM69, TMPRSS9, TOMM20, TOR1B, TOR4A, TOX4, TPD52L2, TPM3, TPT1, TRA2B, TRAF7, TRAIP, TRIM44, TRIM59, TRIP11, TRNT1, TSLIG3A, TSPAN13, TSPAN3, TSPYL1, TTC19, TTLL11, TUBB2B, TXNRD3, UBB, UBE2D4, UBE2E1, UBE2E3, UBE2I, UBE2V2, UBLCP1, UBXN2A, UNC50, UNC93A, USP22, VAMP7, VAPA, VASP, VDAC1, VNN1, VPS4A, VRTN, VWA5A, VWA5B2, WDR20, WDR31, WDR97, WNT8A, XRCC6, YBX1, YBX2, YEATS4, YPEL5, YWHAE, ZBED4, ZBTB14, ZCCHC17, ZCCHC3, ZCCHC9, ZDHHC19, ZFP1, ZIM2, ZNF501, ZNF579, ZNF583, ZNF875, ZNG1A, ZRANB1, ZRANB2, ZSCAN9
Column: mmc2.xlsx-Sheet1-Gene_symbol
Caption: RNAs and 1,479 pseudogenes were identified in the Himalayan marmot genome (Tables S7 and **S8**)  Table S8. List of Pseudogenes Identified in Himalayan Marmot Genome, Related to Figure 1

Paper: PMC6354217
